Paper: PMC9399388
Source: Rummagene, which extracts columns of genes from supplementary tables. Genes are given as human symbols even where the study used another organism, and not in the table's order.

Column: mmc2.docx-0-Gene
Caption: Multimedia component 2
Genes (21): COL2A1, PAX1, SOX5, SHH, CD24, FOXA1, COL1A1, FOXJ1, FOXA2, KRT19, GDAP2, SOX6, TGFB3, SOX9, NOTO, COL10A1, TEK, ACAN, TGFBI, PRG4, GDF5
